Gene lists read by software from the paper's tables and supplementary files (Rummagene). Names were converted to human gene symbols, whatever the organism studied; row order is not kept.

Genes (14): EIF2B2 SLIT3 SEC14L3 SPAG16 TP53 ABCA13 CHD1 RASGRF1 DLX5 ABI3BP ID1 HCN2 EFHC2 DDX11
Column: 13045_2023_1431_MOESM1_ESM.docx-5-ID; 13045_2023_1431_MOESM1_ESM.docx-6-ID
Caption: to acute myeloid leukemia (AML). Recurrent mutations in TP53, RAS, JAK2, TET2, EZH2, ETV6, RUNX**1**  Additional file 1: Supplementary Methods and Results

Genes (11): HCN2 ARHGEF7 SLIT3 SEC14L3 ABCA13 EFHC2 SPAG16 EIF2B2 DLX5 ABI3BP TP53
Column: 13045_2023_1431_MOESM1_ESM.docx-9-Gene_ID
Caption: to acute myeloid leukemia (AML). Recurrent mutations in TP53, RAS, JAK2, TET2, EZH2, ETV6, RUNX**1**  Additional file 1: Supplementary Methods and Results

Genes (8): EFHC2 DDX11 CHD1 SEC14L3 ARHGEF7 HCN2 EIF2B2 ABCA13
Column: 13045_2023_1431_MOESM1_ESM.docx-10-Gene_Symbol
Caption: to acute myeloid leukemia (AML). Recurrent mutations in TP53, RAS, JAK2, TET2, EZH2, ETV6, RUNX**1**  Additional file 1: Supplementary Methods and Results

Genes (9): HCN2 DLX5 ABCA13 BSG EFHC2 CHD1 EIF2B2 DDX11 TP53
Column: 13045_2023_1431_MOESM1_ESM.docx-11-Gene
Caption: to acute myeloid leukemia (AML). Recurrent mutations in TP53, RAS, JAK2, TET2, EZH2, ETV6, RUNX**1**  Additional file 1: Supplementary Methods and Results

Genes (5): TP53 HCN2 DDX11 CHD1 ABCA13
Column: 13045_2023_1431_MOESM1_ESM.docx-13-Gene
Caption: to acute myeloid leukemia (AML). Recurrent mutations in TP53, RAS, JAK2, TET2, EZH2, ETV6, RUNX**1**  Additional file 1: Supplementary Methods and Results

Genes (97): PLCG2 EPM2A RFTN1 NBPF1 UNC93A CLSTN2 CDH2 PIK3AP1 PRXL2A CNTN4 LRRC55 TLK1 SNAP47 RNF4 AMY1B ST8SIA5 ZNF124 SV2C RP1 SORL1 SLC25A21 MROH7 PLEKHG1 BEND4 GALR1 ZNF212 DCUN1D4 SMOX PLXNA2 RPAP2 ABL2 SLITRK1 PROSER2 RGMA RCC2 MPPED1 USH2A SNRNP40 ASS1 CWH43 SLC44A5 FCGR3B INPP5K PITX2 LEMD3 CROCC GPD1L FAM177A1 C1QB CDH23 ROCK1 OSBPL10 DLGAP2 ADAMTS17 CELF2 PXDNL ACAP2 CDH13 PRR5 VPS13A MGST2 PCDH15 LDLRAD4 PPARGC1A CR1L RAD51B BANK1 HSPA13 NSG2 RASGEF1A POLR1F FSTL5 CDH15 ZMYM4 KAZN HCN4 CTSO C2CD4C XXYLT1 SDHAF4 PCNT DKK2 MGAT5 GPX6 ANO3 TRAPPC9 MAP3K5 RAB11FIP2 MTUS2 SRGAP2B NRG3 ANKRD30B IFITM3 KLHL32 PSMB1 SUPT3H FREM1
Column: 13045_2023_1431_MOESM1_ESM.docx-14-Gene_ID
Caption: to acute myeloid leukemia (AML). Recurrent mutations in TP53, RAS, JAK2, TET2, EZH2, ETV6, RUNX**1**  Additional file 1: Supplementary Methods and Results

Paper: PMC10088148
